Paper: PMC6192123
Gene lists read by software from the paper's tables and supplementary files (Rummagene). Names were converted to human gene symbols, whatever the organism studied; row order is not kept.

Column: 12911_2018_Article_664.nxml--ID
Caption: comprehensive set of barriers and facilitators regarding HIT acceptance (shown in Tables 9 and **10**)  Facilitators for HIT acceptance linked with cybersecurity and interoperabilityF1F2F3F4F5F6F7F8F9F10
Genes (8): ATP5PF, F10, F2, F3, F5, F7, F8, F9
